Paper: PMC10025510
Source: Rummagene, which extracts columns of genes from supplementary tables. Genes are given as human symbols even where the study used another organism, and not in the table's order.

Column: fgene-14-1066410.nxml--node_name
Caption: ranked by five different algorithms of cytohubba including MCC, DMNC, MNC, Degree, and EPC (**Table1**)  Results for analysis by CytohubbaS100A8SOCS3FABP5ENO3TSLPIL1RNCCL20SCDPLIN1AGPAT9
Genes (9): CCL20, ENO3, FABP5, IL1RN, PLIN1, S100A8, SCD, SOCS3, TSLP
